Paper: PMC12356310 (part 1 of 2)
Source: Rummagene, which extracts columns of genes from supplementary tables. Genes are given as human symbols even where the study used another organism, and not in the table's order.

Column: mmc1.xlsx-Rep_3_Control_and_MTR4_KD-Gene_Name
Genes (2463): AAAS, AARS2, AATF, ABCB6, ABCB7, ABCC1, ABCD3, ABCE1, ABCF1, ABCF2, ABHD10, ABLIM1, ABT1, ACAA1, ACAA2, ACAD9, ACADM, ACADVL, ACAT1, ACBD5, ACIN1, ACLY, ACO2, ACOT1, ACOT13, ACOT9, ACSL1, ACSL3, ACSL4, ACTA1, ACTB, ACTG1, ACTL6A, ACTN1, ACTN4, ACTR1A, ACTR2, ACTR3, ACTR6, ADAMTS5, ADAR, ADARB2, ADGRE5, ADNP, ADPGK, ADRM1, AFAP1, AFG2A, AFG2B, AFG3L2, AGPS, AGTRAP, AHCTF1, AHCYL1, AHDC1, AHNAK, AHNAK2, AIFM1, AIFM2, AIMP2, AK2, AK3, AK4, AKAP8, ALDH18A1, ALDH3A2, ALDH5A1, ALDOA, ALDOC, ALG1, ALG3, ALG5, ALKBH5, ALPI, ALPP, ALYREF, ANAPC2, ANAPC7, ANKZF1, ANLN, ANO10, ANP32A, ANP32E, ANXA1, ANXA2, ANXA6, AP1B1, AP1G1, AP2A1, AP2A2, AP2B1, AP2M1, AP3D1, APEX1, API5, APMAP, APOBEC3B, APOBEC3C, APOL2, APOO, APOOL, APTX, AQR, ARCN1, ARF3, ARF4, ARG1, ARGLU1, ARHGAP11A, ARID1A, ARID1B, ARID2, ARID5B, ARIH1, ARL1, ARL6IP1, ARL6IP4, ARL6IP5, ARL6IP6, ARL8B, ARMCX3, ARPC1B, ARPC2, ARPC3, ARPC4, ARPC5, ARPC5L, ASF1A, ASH2L, ASPH, ASS1, ATAD1, ATAD2, ATAD2B, ATAD3A, ATAD3B, ATF1, ATL3, ATP13A1, ATP1A1, ATP1B3, ATP2A2, ATP2B1, ATP2C1, ATP5F1A, ATP5F1B, ATP5F1C, ATP5F1D, ATP5IF1, ATP5ME, ATP5MF, ATP5MG, ATP5MK, ATP5PB, ATP5PD, ATP5PF, ATP5PO, ATP6AP1, ATP6V0D1, ATP6V1F, ATPAF2, ATR, ATRIP, ATRX, ATXN2L, AUP1, AURKB, AZGP1, B2M, B3GALT6, BACC1, BAG2, BANF1, BASP1, BAX, BAZ1A, BAZ1B, BAZ2A, BBX, BCAP31, BCAS2, BCCIP, BCLAF1, BLM, BMI1, BMS1, BOD1L1, BOLA2, BOP1, BPTF, BRD2, BRD3, BRD4, BRD7, BRD8, BRI3BP, BRIX1, BRPF1, BSG, BTAF1, BUB3, BUD13, BUD23, BUD31, BYSL, BZW1, BZW2, C11orf98, C15orf40, C19orf47, C19orf53, C1D, C1QBP, C1orf174, C1orf35, C5orf24, C8orf33, CAAP1, CACYBP, CALD1, CALM3, CALML5, CALR, CALU, CAND1, CANX, CAPRIN1, CAPZA1, CAPZB, CARS2, CASP14, CAT, CAVIN1, CBX1, CBX3, CBX4, CBX5, CBX8, CC2D1A, CCAR1, CCAR2, CCDC124, CCDC137, CCDC47, CCDC51, CCDC59, CCDC71, CCDC86, CCNB1, CCNH, CCNK, CCNT1, CCT2, CCT3, CCT4, CCT5, CCT6A, CCT7, CCT8, CD2BP2, CD320, CD44, CD46, CD47, CD55, CD59, CD63, CD9, CD99, CDC16, CDC23, CDC26, CDC27, CDC37, CDC40, CDC5L, CDC73, CDCA5, CDCA8, CDK1, CDK11A, CDK12, CDK13, CDK2, CDK5RAP3, CDK7, CDK8, CDK9, CDKN2A, CDKN2AIP, CDS2, CDSN, CDT1, CDYL, CEBPB, CEBPZ, CELF1, CENPB, CENPC, CENPF, CENPH, CENPM, CENPN, CENPP, CENPQ, CENPV, CEP63, CERS2, CETN2, CFAP20, CFL1, CGAS, CGGBP1, CHAF1A, CHAF1B, CHAMP1, CHCHD3, CHD1, CHD1L, CHD2, CHD3, CHD4, CHD8, CHEK1, CHERP, CHID1, CHLSN, CHTF18, CHTOP, CIRBP, CISD1, CISD2, CIZ1, CKAP4, CKAP5, CKMT1A, CKS1B, CLCC1, CLINT1, CLK2, CLK3, CLK4, CLP1, CLPB, CLPP, CLPTM1, CLPTM1L, CLPX, CLTC, CMAS, CMC1, CMC2, CMSS1, CMTR1, CNBP, CNN2, CNNM3, CNNM4, CNP, CNPY2, CNPY3, COA3, COIL, COL4A5, COLGALT1, COMT, COMTD1, COPA, COPB1, COPB2, COPE, COPG1, COPS2, COPS4, COPS6, COPS7A, COPZ1, CORO1B, CORO1C, COX11, COX15, COX20, COX4I1, COX5A, COX5B, COX6A1, COX6B1, COX6C, COX7A2, COX7A2L, COX7C, COXFA4, CPNE5, CPS1, CPSF1, CPSF2, CPSF3, CPSF4, CPSF6, CPSF7, CPT1A, CPT2, CPVL, CRNKL1, CRTAP, CS, CSDE1, CSE1L, CSMD3, CSNK1A1, CSNK1D, CSNK1E, CSNK2A1, CSNK2A2, CSNK2B, CSRP1, CSRP2, CSTA, CSTF1, CSTF2, CSTF3, CTBP2, CTCF, CTDSPL2, CTNNA1, CTNNBL1, CTNND1, CTR9, CTTN, CUL1, CUL3, CUL4A, CUL4B, CUTC, CUX1, CWC15, CWC22, CWC27, CWF19L1, CXXC1, CYB561D2, CYB5B, CYB5R1, CYB5R3, CYBA, CYC1, CYCS, CYFIP1, DAD1, DAP3, DARS1, DARS2, DAZAP1, DBN1, DCAF1, DCAF13, DCAF7, DCD, DCTN1, DDB1, DDB2, DDOST, DDRGK1, DDX1, DDX10, DDX17, DDX18, DDX19A, DDX21, DDX23, DDX24, DDX27, DDX31, DDX39A, DDX39B, DDX3X, DDX41, DDX42, DDX46, DDX47, DDX49, DDX5, DDX50, DDX51, DDX52, DDX54, DDX55, DDX56, DDX6, DECR1, DEK, DENR, DERL1, DERPC, DGCR8, DHCR24, DHCR7, DHODH, DHRS1, DHRS4, DHX15, DHX16, DHX30, DHX33, DHX34, DHX36, DHX37, DHX38, DHX8, DHX9, DIABLO, DIDO1, DIMT1, DIP2B, DIS3, DKC1, DLAT, DLD, DLG1, DLG3, DLST, DMAP1, DNAJA1, DNAJA2, DNAJA3, DNAJB1, DNAJB11, DNAJB12, DNAJB4, DNAJC10, DNAJC11, DNAJC15, DNAJC17, DNAJC19, DNAJC8, DNAJC9, DNM2, DNMT1, DNTTIP1, DNTTIP2, DOCK7, DPF2, DPM1, DPM3, DRG1, DROSHA, DSC1, DSCC1, DSG1, DSG2, DSN1, DSP, DTYMK, DUT, DYNC1H1, DYNLL1, DYNLL2, DYNLRB1, EAPP, EBNA1BP2, EBP, ECE1, ECEL1, ECH1, ECHDC1, ECHS1, ECI1, ECI2, ECT2, ECT2L, EDF1, EED, EEF1A2, EEF1B2, EEF1D, EEF1E1, EEF1G, EEF2, EEFSEC, EFTUD2, EGFR, EHD1, EHD4, EHMT1, EHMT2, EIF1, EIF1AX, EIF2A, EIF2AK2, EIF2S1, EIF2S2, EIF2S3, EIF3A, EIF3B, EIF3C, EIF3D, EIF3E, EIF3G, EIF3H, EIF3I, EIF3J, EIF3K, EIF3L, EIF3M, EIF4A1, EIF4A2, EIF4A3, EIF4B, EIF4G1, EIF4G2, EIF4H, EIF5A, EIF5B, EIF6, ELAC2, ELAVL1, ELOA, ELOB, ELOC, ELOVL1, ELOVL5, EMC1, EMC2, EMC3, EMC4, EMC8, EMD, EMG1, EMSY, ENO1, ENY2, EP300, EP400, EPHX1, EPPK1, EPRS1, EPS15L1, ERAL1, ERCC2, ERCC3, ERG28, ERGIC1, ERGIC3, ERH, ERLEC1, ERLIN1, ERLIN2, ERMP1, ERO1A, ERP29, ERP44, ESF1, ESPL1, ESYT1, ESYT2, ETF1, ETFA, ETFB, ETHE1, EWSR1, EXOC2, EXOC3, EXOC4, EXOC5, EXOC7, EXOC8, EXOSC1, EXOSC10, EXOSC2, EXOSC3, EXOSC4, EXOSC5, EXOSC6, EXOSC7, EXOSC8, EXOSC9, EZH1, EZH2, EZR, FABP5, FADS1, FAF2, FAM120B, FAM162A, FAM50A, FAM76B, FANCD2, FANCI, FAR1, FARP1, FARSA, FARSB, FASN, FASTKD4, FBL, FBLL1, FBXL6, FBXO11, FCF1, FDFT1, FEN1, FGF2, FH, FHL2, FIP1L1, FIS1, FKBP10, FKBP2, FKBP3, FKBP4, FKBP8, FLNA, FLNB, FLOT1, FLOT2, FNBP4, FNDC3B, FOLR1, FRG1, FSAF1, FTSJ3, FUBP1, FUBP3, FUS, FXR1, FXR2, FXYD7, G3BP1, G3BP2, G6PD, GADD45GIP1, GALNT2, GALNT7, GANAB, GAPDH, GAR1, GARS1, GATAD2A, GATAD2B, GCC2, GCN1, GCSH, GDAP1, GEMIN5, GFM1, GGCT, GHITM, GIGYF2, GLCE, GLE1, GLG1, GLRX5, GLS, GLUD1, GLUL, GLYR1, GMPS, GNAI2, GNAI3, GNAS, GNB1, GNB2, GNG12, GNL2, GNL3, GNL3L, GOLGA2, GOLGB1, GOLIM4, GOLM1, GOLPH3, GORASP2, GOT2, GPATCH4, GPD2, GPHRB, GPI, GPKOW, GPRC5A, GPRC5C, GPX8, GRAMD1A, GRAMD1C, GRPEL1, GRSF1, GRWD1, GSTK1, GSTM3, GTF2F1, GTF2F2, GTF2H1, GTF2H2C, GTF2H4, GTF2H5, GTF2I, GTF3C1, GTF3C2, GTF3C3, GTF3C4, GTF3C5, GTF3C6, GTPBP2, GTPBP4, GYPC, H1-0, H1-10, H1-2, H1-4, H2AC14, H2AC21, H2AC6, H2AZ2, H2BC14, H2BC21, H2BC26, H3-7, H3C15, H4C1, HACD2, HACD3, HACL1, HACL2, HADH, HADHA, HADHB, HARS2, HAX1, HCCS, HCFC1, HDAC1, HDAC2, HDAC3, HDGFL2, HDGFL3, HDHD5, HDLBP, HEATR1, HELLS, HEXIM1, HIBCH, HIGD1A, HK1, HK2, HLA-A, HLA-B, HLA-C, HLA-G, HLTF, HM13, HMGA1, HMGB1, HMGB2, HMGB3, HMGCL, HMGN1, HMGN2, HMGN4, HMOX1, HMOX2, HNRNPA0, HNRNPA1, HNRNPA2B1, HNRNPA3, HNRNPAB, HNRNPC, HNRNPD, HNRNPDL, HNRNPF, HNRNPH1, HNRNPH2, HNRNPH3, HNRNPK, HNRNPL, HNRNPLL, HNRNPM, HNRNPR, HNRNPU, HNRNPUL1, HNRNPUL2, HP1BP3, HPCAL1, HPDL, HROB, HSD17B10, HSD17B12, HSD17B4, HSDL1, HSDL2, HSP90AA1, HSP90AB1, HSP90B1, HSPA1B, HSPA4, HSPA5, HSPA6, HSPA8, HSPA9, HSPB1, HSPD1, HSPE1, HTATIP2, HTATSF1, HTRA2, HYOU1, IARS1, IARS2, ICAM1, IDH2, IDH3A, IDH3B, IDH3G, IER3IP1, IFI16, IFITM1, IGF2BP3, IGF2R, IGHMBP2, IK, IKBIP, ILF2, ILF3, ILK, ILKAP, IMMT, IMP3, IMP4, IMPDH2, INCENP, INF2, ING2, INIP, INTS1, INTS10, INTS11, INTS12, INTS13, INTS14, INTS3, INTS4, INTS7, IPO5, IPO7, IQGAP1, IRF2BPL, ISCU, ISG20L2, ISY1, ITGB1, ITGB4, ITPR1, ITPR3, ITPRID2, ITPRIP, IVD, IWS1, JAGN1, JPT2, JUND, JUP, KARS1, KAT2A, KAT6B, KAT7, KAT8, KCNJ13, KDM1A, KDM1B, KDM2A, KDM2B, KDM3B, KDSR, KHDRBS1, KHSRP, KIF18B, KIF20A, KIF22, KIF23, KIF2A, KIF2C, KIF4A, KIF5B, KIFC1, KIN, KLHDC4, KLK3, KNOP1, KPNA1, KPNA2, KPNA3, KPNA4, KPNA6, KPNB1, KPRP, KRI1, KRR1, KRT18, KTN1, L2HGDH, LAMB1, LAMP1, LAP3, LARP1, LARP7, LARS1, LARS2, LAS1L, LBR, LCLAT1, LDAH, LDHA, LDHB, LEMD2, LEMD3, LENG8, LEO1, LETM1, LGALS3BP, LGALS7, LIG3, LIMA1, LIMS1, LIN7C, LLPH, LMAN1, LMAN2, LMNA, LMNB1, LMNB2, LMO7, LNPK, LONP1, LOXHD1, LPCAT1, LPCAT3, LRPAP1, LRPPRC, LRRC47, LRRC59, LRRFIP2, LRWD1, LSG1, LSM12, LSM14A, LSM2, LSM4, LSM5, LSM8, LSS, LUC7L, LUC7L2, LUC7L3, LUZP1, LYAR, LYRM7, M6PR, MACF1, MACROD1, MACROH2A1, MACROH2A2, MAD1L1, MAD2L1, MAFK, MAGED2, MAGOHB, MAGT1, MAIP1, MAK16, MAN1B1, MANF, MAOB, MAP2K1, MAP4, MAP7, MAP7D3, MAPRE1, MARCHF5, MARK2, MARS1, MAT2A, MATR3, MAVS, MAX, MAZ, MBD2, MBD3, MBD4, MBNL1, MBOAT7, MCCC1, MCCC2, MCM2, MCM3, MCM4, MCM5, MCM6, MCM7, MCTS1, MCU, MDC1, MDH2, MDN1, MEAF6, MECP2, MED1, MED12, MED14, MED16, MED17, MED21, MED24, MED28, MED29, MED30, MED31, MED4, MED6, MEF2D, MEN1, MEPCE, METAP1, MFAP1, MFF, MGA, MGST1, MGST2, MIA3, MICU2, MIDEAS, MIS12, MIS18A, MIS18BP1, MISP, MKI67, MLEC, MLH1, MLKL, MLLT1, MMACHC, MMP24OS, MMUT, MNAT1, MND1, MOGS, MORC2, MORF4L1, MORF4L2, MOSPD2, MOV10, MPDU1, MPG, MPHOSPH10, MPHOSPH6, MPHOSPH8, MPZL1, MRE11, MRFAP1, MRM3, MRPL1, MRPL11, MRPL12, MRPL13, MRPL14, MRPL15, MRPL19, MRPL2, MRPL22, MRPL23, MRPL27, MRPL37, MRPL39, MRPL4, MRPL43, MRPL44, MRPL45, MRPL46, MRPL47, MRPL48, MRPL49, MRPL50, MRPL53, MRPL58, MRPL9, MRPS14, MRPS16, MRPS17, MRPS18B, MRPS22, MRPS26, MRPS27, MRPS28, MRPS30, MRPS31, MRPS33, MRPS34, MRPS35, MRPS5, MRPS6, MRPS7, MRPS9, MRRF, MRTO4, MS4A10, MSH2, MSH3, MSH6, MSI2, MSMO1, MT-ATP8, MT-CO2, MT-ND3, MTA1, MTA2, MTA3, MTARC1, MTCH1, MTCH2, MTDH, MTERF4, MTHFD1, MTHFD1L, MTHFD2, MTHFS, MTIF2, MTREX, MTX1, MTX2, MVP, MYBBP1A, MYCBP, MYH10, MYH14, MYH9, MYL12A, MYL6, MYO18A, MYO1B, MYO1C, MYO1E, MYOF, NACA, NADK2, NAP1L4, NAPA, NAT10, NBN, NCAPD2, NCAPD3, NCAPG, NCAPG2, NCAPH, NCAPH2, NCBP1, NCBP2, NCBP3, NCEH1, NCKAP1, NCLN, NCOA5, NCOR1, NCSTN, NDC1, NDUFA10, NDUFA13, NDUFA5, NDUFA8, NDUFA9, NDUFAF2, NDUFAF3, NDUFB1, NDUFB10, NDUFB11, NDUFB5, NDUFS1, NDUFS2, NDUFS3, NDUFS7, NDUFS8, NDUFV1, NDUFV2, NEDD8, NELFA, NELFB, NELFCD, NELFE, NFIB, NFIC, NFS1, NFU1, NGDN, NHP2, NIFK, NIP7, NIPBL, NIPSNAP1, NIPSNAP2, NKRF, NLE1, NME2, NNT, NOC2L, NOC3L, NOC4L, NOL10, NOL11, NOL12, NOL6, NOL7, NOL8, NOL9, NOLC1, NOM1, NOMO2, NONO, NOP10, NOP14, NOP16, NOP2, NOP53, NOP56, NOP58, NOP9, NPLOC4, NPM1, NPM3, NPTN, NR2C2, NR2F2, NSA2, NSD2, NSD3, NSDHL, NSF, NSMCE1, NSMCE2, NSMCE3, NSMCE4A, NSRP1, NSUN2, NSUN5, NT5C3A, NTHL1, NTPCR, NUCKS1, NUCLEOLIN, NUDC, NUDT16L1, NUDT19, NUDT21, NUFIP2, NUMA1, NUP107, NUP133, NUP153, NUP155, NUP160, NUP188, NUP205, NUP210, NUP214, NUP35, NUP37, NUP42, NUP43, NUP50, NUP54, NUP62, NUP85, NUP88, NUP93, NUP98, NUSAP1, NVL, NXF1, OAS3, OAT, OCIAD1, ODR4, OGDH, OGT, OIP5, OPA1, ORC1, ORC2, ORC3, ORC4, ORC5, ORC6, ORMDL2, OSBP, OSBPL8, OXA1L, OXCT1, OXSM, P3H1, P3H2, P4HA1, P4HB, PA2G4, PABPC1, PABPN1, PACSIN3, PAF1, PAFAH1B1, PAICS, PAIP1, PAK1IP1, PALLD, PAPOLG, PARN, PARP1, PARP2, PARVA, PATZ1, PAXIP1, PBRM1, PBX2, PBXIP1, PC, PCBP1, PCBP2, PCBP3, PCF11, PCID2, PCNA, PCNP, PCYOX1, PDAP1, PDCD11, PDCD2L, PDCD4, PDCD6, PDE12, PDHA1, PDHB, PDHX, PDIA3, PDIA4, PDIA5, PDIA6, PDLIM5, PDLIM7, PDS5A, PDS5B, PELO, PELP1, PES1, PET100, PEX11B, PFKM, PFKP, PGAM1, PGAM5, PGK1, PGRMC1, PGRMC2, PHB1, PHB2, PHC2, PHF10, PHF21A, PHF3, PHF5A, PHF6, PHF8, PHGDH, PHIP, PIAS2, PIAS4, PICALM, PIGK, PIGS, PIGT, PIK3C2A, PIN1, PIN4, PINX1, PIP, PKM, PKN2, PKP2, PKP3, PLA2G4A, PLAA, PLD3, PLEC, PLK1, PLOD1, PLOD2, PLOD3, PLP2, PLRG1, PML, PMPCA, PMPCB, PMS2, PNISR, PNKP, PNN, PNO1, PNPT1, POGZ, POLA1, POLDIP2, POLDIP3, POLE, POLG, POLR1A, POLR1B, POLR1C, POLR1D, POLR1E, POLR1F, POLR1G, POLR1H, POLR2A, POLR2B, POLR2C, POLR2D, POLR2E, POLR2G, POLR2H, POLR2L, POLR3D, PON2, POP1, POP4, POP5, POP7, POR, PPA2, PPAN, PPHLN1, PPIA, PPIB, PPIE, PPIF, PPIG, PPIH, PPIL1, PPIL2, PPIL4, PPL, PPP1CA, PPP1CB, PPP1CC, PPP1R10, PPP1R12A, PPP1R8, PPP1R9B, PPP2R1A, PPP4R3A, PPP6R3, PPT1, PPWD1, PQBP1, PRAF2, PRC1, PRDX1, PRDX2, PRDX3, PRDX4, PRDX5, PREB, PRIM2, PRKAR2A, PRKCSH, PRKDC, PRKRA, PRMT1, PRP4K, PRPF19, PRPF3, PRPF31, PRPF38A, PRPF38B, PRPF4, PRPF40A, PRPF6, PRPF8, PRPS1, PRPS2, PRRC2A, PRRC2C, PRSS21, PRSS56, PRXL2A, PSAP, PSIP1, PSMA1, PSMA3, PSMA4, PSMA5, PSMA6, PSMA7, PSMB1, PSMB5, PSMB6, PSMC1, PSMC2, PSMC3, PSMC3IP, PSMC4, PSMC5, PSMC6, PSMD1, PSMD11, PSMD12, PSMD13, PSMD14, PSMD2, PSMD3, PSMD4, PSMD6, PSMD7, PSMD8, PSME1, PSME2, PSME3, PSPC1, PTBP1, PTBP2, PTCD3, PTDSS1, PTGES, PTGES2, PTGFRN, PTGS1, PTPN1, PTRH2, PUF60, PUM3, PUS1, PWP1, PWP2, PXDN, PYCR1, PYCR2, QARS1, QKI, QPCTL, QSER1, QSOX2, RAB10, RAB11B, RAB14, RAB18, RAB1A, RAB1B, RAB21, RAB27A, RAB27B, RAB2A, RAB34, RAB35, RAB42, RAB5A, RAB5C, RAB6A, RAB7A, RAB8A, RAB9A, RABAC1, RAC3, RACGAP1, RACK1, RAD18, RAD21, RAD23B, RAD50, RAD51AP1, RAE1, RALA, RALY, RAN, RANBP2, RANGAP1, RAP1B, RARS1, RAVER1, RBBP4, RBBP5, RBBP6, RBBP7, RBFOX1, RBIS, RBM10, RBM12, RBM12B, RBM14, RBM15, RBM15B, RBM17, RBM19, RBM25, RBM26, RBM27, RBM28, RBM3, RBM33, RBM34, RBM39, RBM4, RBM42, RBM4B, RBM5, RBM6, RBM8A, RBMX, RBMX2, RBPJ, RBX1, RCC1, RCC1L, RCC2, RCL1, RCN1, RCN2, RCOR1, RDH10, RDH11, RECQL, RECQL5, REEP5, RER1, REXO4, RFC1, RFC2, RFC3, RFC4, RFC5, RFT1, RFX1, RFX5, RGPD3, RHOA, RHOG, RIF1, RING1, RIOX1, RIOX2, RMDN1, RMDN3, RMP24, RMP64, RNF121, RNF169, RNF20, RNF213, RNF40, RNGTT, RNMT, RNPS1, RO60, ROCK2, ROMO1, RPA1, RPF1, RPF2, RPL10, RPL10A, RPL11, RPL12, RPL13, RPL13A, RPL14, RPL15, RPL17, RPL18, RPL18A, RPL19, RPL21, RPL22, RPL23, RPL23A, RPL24, RPL26, RPL27, RPL27A, RPL28, RPL29, RPL3, RPL30, RPL31, RPL32, RPL34, RPL35, RPL35A, RPL36, RPL36A, RPL37A, RPL38, RPL4, RPL5, RPL6, RPL7, RPL7A, RPL7L1, RPL8, RPL9, RPLP0, RPLP2, RPN1, RPN2, RPP14, RPP30, RPP38, RPP40, RPRD1A, RPRD1B, RPRD2, RPS10, RPS11, RPS12, RPS13, RPS14, RPS15A, RPS16, RPS17, RPS18, RPS19, RPS19BP1, RPS2, RPS20, RPS21, RPS23, RPS24, RPS25, RPS26, RPS27, RPS27A, RPS27L, RPS28, RPS3, RPS3A, RPS4X, RPS5, RPS6, RPS7, RPS8, RPS9, RPSA, RRBP1, RRM1, RRP1, RRP12, RRP15, RRP1B, RRP36, RRP7A, RRP8, RRP9, RRS1, RSBN1, RSF1, RSL1D1, RSL24D1, RSRC1, RSRC2, RSU1, RTCB, RTF1, RTF2, RTN3, RTN4, RTRAF, RUVBL1, RUVBL2, RXRA, S100A10, S100A16, S100A4, S100A7, S100A8, S100A9, SAC3D1, SACM1L, SAFB, SAFB2, SAMM50, SAP130, SAP18, SAP30BP, SARNP, SART1, SART3, SBDS, SCAF1, SCAF11, SCAF4, SCAF8, SCAMP1, SCAMP3, SCARB1, SCARB2, SCD, SCFD1, SCML2, SCP2, SCRIB, SDAD1, SDF2L1, SDHA, SDHB, SEC11A, SEC13, SEC22B, SEC23A, SEC23B, SEC24A, SEC24C, SEC31A, SEC61A1, SEC61B, SEC61G, SEC62, SEC63, SEH1L, SELENOI, SENP3, SENP5, SENP7, SEPHS1, SEPTIN10, SEPTIN11, SEPTIN2, SEPTIN6, SEPTIN7, SEPTIN9, SERBP1, SERF2, SERPINH1, SET, SETX, SF1, SF3A1, SF3A2, SF3A3, SF3B1, SF3B2, SF3B3, SF3B4, SF3B5, SF3B6, SFN, SFPQ, SFSWAP, SFXN1, SFXN3, SFXN4, SGF29, SGPL1, SGPP1, SHCBP1, SHMT1, SHMT2, SHOC2, SIK2, SIL1, SIN3A, SKIC8, SKP1, SLC12A7, SLC16A1, SLC16A3, SLC1A5, SLC25A1, SLC25A10, SLC25A11, SLC25A12, SLC25A13, SLC25A20, SLC25A22, SLC25A24, SLC25A3, SLC25A5, SLC25A6, SLC27A2, SLC27A4, SLC2A1, SLC30A7, SLC33A1, SLC35B2, SLC38A1, SLC39A14, SLC39A7, SLC3A2, SLC4A1AP, SLC67A1, SLC7A5, SLFN5, SLIRP, SLTM, SLU7, SLX9, SMARCA1, SMARCA2, SMARCA4, SMARCA5, SMARCB1, SMARCC1, SMARCC2, SMARCD1, SMARCD2, SMARCD3, SMARCE1, SMC1A, SMC2, SMC3, SMC4, SMC5, SMC6, SMCHD1, SMIM20, SMN1, SMNDC1, SMU1, SND1, SNIP1, SNRNP200, SNRNP27, SNRNP40, SNRNP70, SNRPA, SNRPA1, SNRPB2, SNRPC, SNRPD1, SNRPD2, SNRPD3, SNRPE, SNRPF, SNRPG, SNRPN, SNTB1, SNU13, SNW1, SNX27, SNX3, SOAT1, SOD2, SON, SORBS2, SP1, SPATS2, SPATS2L, SPCS1, SPCS2, SPCS3, SPDEF, SPECC1, SPEN, SPIN1, SPOUT1, SPRR1A, SPRR2A, SPRYD4, SPTAN1, SPTBN1, SPTLC1, SPTLC2, SPTY2D1, SQOR, SRBD1, SRCAP, SREK1, SRFBP1, SRP14, SRP54, SRP68, SRP72, SRP9, SRPRA, SRPRB, SRRM1, SRRM2, SRRT, SRSF1, SRSF10, SRSF11, SRSF2, SRSF3, SRSF4, SRSF5, SRSF6, SRSF7, SRSF9, SS18, SSB, SSBP1, SSR1, SSR3, SSR4, SSRP1, SSU72, STAG1, STAG2, STAT3, STAU2, STEAP4, STIP1, STOM, STOML2, STRAP, STRBP, STT3A, STT3B, STX10, STX5, STXBP1, STXBP3, SUB1, SUCLA2, SUCLG1, SUCLG2, SUDS3, SUGP1, SUGP2, SUMF2, SUMO1, SUMO2, SUN1, SUN2, SUPT16H, SUPT5H, SUPT6H, SUPV3L1, SURF6, SUV39H1, SUZ12, SVIL, SYMPK, SYNCRIP, SYNE2, SYNJ2BP, SYPL1, TACO1, TADA3, TAF15, TAF1B, TAF1C, TAF2, TAF5, TAF6, TAF8, TAF9B, TAGLN2, TAMM41, TANC1, TAP1, TAP2, TARDBP, TARS2, TASOR, TASP1, TBL1XR1, TBL2, TBL3, TCEA1, TCERG1, TCOF1, TCP1, TECR, TENT4B, TERF2, TERF2IP, TEX10, TFAM, TFAP2A, TFAP2D, TFB2M, TFCP2, TFIP11, TFRC, TGM1, THEM6, THOC1, THOC2, THOC3, THOC5, THOC6, THOC7, THRAP3, THYN1, TIA1, TIAL1, TIGD1, TIMCC, TIMM10, TIMM13, TIMM17B, TIMM23, TIMM44, TIMM50, TIMM8A, TIMM8B, TIMM9, TJP1, TKT, TLK2, TLN1, TM4SF1, TM9SF1, TM9SF2, TM9SF3, TMA16, TMA7, TMCO1, TMED1, TMED10, TMED3, TMED4, TMED5, TMED7, TMED9, TMEM109, TMEM126A, TMEM126B, TMEM165, TMEM201, TMEM205, TMEM209, TMEM214, TMEM230, TMEM33, TMEM43, TMEM87A, TMEM97, TMPO, TMT1A, TMTC3, TMUB1, TMX1, TMX4, TNPO1, TOE1, TOMM20, TOMM22, TOMM34, TOMM40, TOMM5, TOMM6, TOMM70, TOP1, TOP2A, TOP2B, TOP3B, TOPBP1, TOR1AIP1, TOR1AIP2, TOX4, TP53BP1, TPI1, TPM3, TPR, TPT1, TPX2, TRA2A, TRA2B, TRAM1, TRAP1, TRIM25, TRIM26, TRIM27, TRIM28, TRIM33, TRIM41, TRIP12, TRIR, TRMT10C, TRMT112, TRMT1L, TRMT2A, TRMT6, TRMT61A, TRRAP, TSFM, TSLIG2, TSLIG3A, TSLIG3B, TSPO, TSPYL1, TSR1, TST, TTF1, TTN, TUBA1C, TUBB, TUBB4B, TUBG1, TUFM, TXLNA, TXN, TXNDC5, TXNRD2, U2AF1, U2AF2, U2SURP, UBA1, UBAC2, UBALD2, UBAP2L, UBE2A, UBE2I, UBE2M, UBP1, UBQLN1, UBQLN4, UBTF, UBXN4, UCHL5, UFL1, UGGT1, UHRF1, UHRF2, UMPS, UPF1, UPF3B, UQCC2, UQCR10, UQCRB, UQCRC1, UQCRC2, UQCRFS1, UQCRH, UQCRQ, URB1, URB2, USP3, USP36, USP39, USP48, USP7, UTP11, UTP14A, UTP15, UTP18, UTP20, UTP23, UTP25, UTP3, UTP4, UTP6, VAMP2, VAMP8, VAPA, VAPB, VARS1, VASP, VAT1, VCL, VCP, VDAC1, VDAC2, VDAC3, VIM, VIRMA, VKORC1, VMA21, VPS26A, VPS29, VPS33B, VPS35, VPS72, VRK1, VWA8, WAC, WAPL, WARS2, WASF2, WBP11, WDHD1, WDR12, WDR18, WDR3, WDR33, WDR36, WDR43, WDR45, WDR46, WDR48, WDR5, WDR70, WDR74, WDR75, WDR76, WDR82, WDR89, WIZ, WLS, WTAP, XAB2, XPC, XPNPEP3, XPO1, XPO5, XRCC1, XRCC5, XRCC6, XRN2, XXYLT1, YAF2, YARS1, YARS2, YBX1, YBX3, YEATS4, YLPM1, YME1L1, YTHDC1, YTHDC2, YTHDF2, YWHAB, YWHAE, YWHAG, YWHAH, YWHAQ, YWHAZ, YY1, ZBED5, ZC3H11A, ZC3H13, ZC3H14, ZC3H15, ZC3H18, ZC3H3, ZC3HAV1, ZC3HC1, ZCCHC10, ZCCHC17, ZCCHC8, ZCCHC9, ZCRB1, ZFC3H1, ZFP91, ZFR, ZHX2, ZKSCAN8, ZMPSTE24, ZMYM2, ZMYM3, ZMYM4, ZMYND8, ZNF106, ZNF148, ZNF207, ZNF24, ZNF280C, ZNF326, ZNF346, ZNF365, ZNF384, ZNF512, ZNF592, ZNF593, ZNF598, ZNF638, ZNF668, ZNF687, ZNF695, ZNF706, ZNF775, ZNF800, ZRANB2
